Paper: PMC12663246
Source: Rummagene, which extracts columns of genes from supplementary tables. Genes are given as human symbols even where the study used another organism, and not in the table's order.

Column: 41420_2025_2811_MOESM3_ESM.docx-1-Gene
Genes (13): PRRX1, NOVA2, TMEM119, FOXS1, NGFR, OLFML3, SHANK1, SCN2B, GAPDH, CYTH4, DACT3, LRRC15, CHST1

Column: 41420_2025_2811_MOESM3_ESM.docx-4-Antibody
Genes (8): CCND1, GAPDH, VEGFA, MAPK8, MMP1, FOS, NGFR, PRRX1

Column: 41420_2025_2811_MOESM4_ESM.pdf-0-Unnamed_0
Genes (7): FOS, VEGFA, MMP1, PRRX1, CCND1, NGFR, GAPDH
